Paper: PMC12822413
Gene lists read by software from the paper's tables and supplementary files (Rummagene). Names were converted to human gene symbols, whatever the organism studied; row order is not kept.

Column: ADVS-13-e05586-s001.docx-5-Name
Genes (7): ACTB, GAPDH, HAS1, HAS2, HAS3, IL6, TSHR
